Paper: PMC5298317
Source: Rummagene, which extracts columns of genes from supplementary tables. Genes are given as human symbols even where the study used another organism, and not in the table's order.

Column: pone.0171694.s002.docx-0-Gene_Name; pone.0171694.s001.xlsx-Sheet1-Affected_Driver_Genes
Caption: large methylation changes. Copy number analyses corresponding to each driver gene are provided in **S2 Table**  Table showing number of samples with decreasing and increasing copy numbers of driver genes.Only the genes which were detected as being affected by high methylation change in maximum proximity of 3 are included at the analysis.(DOCX)  Click here for additional data file
Genes (32): EGFR KIT ZBTB16 IGF1 CDK4 EPAS1 MET FGFR3 PPARG NKX3-1 HRAS SMO BMP4 CSF1R MAPK10 SPI1 E2F1 SRC RET PIK3R1 EDNRB FAS FOXO1 CDKN1A AGTR1 NCOA4 FOXD3 AXIN2 CXCL12 PRKCB WT1 DCC
